Paper: PMC5958093 (part 2 of 3)
Source: Rummagene, which extracts columns of genes from supplementary tables. Genes are given as human symbols even where the study used another organism, and not in the table's order.

Column: 41598_2018_26081_MOESM4_ESM.xlsx-CorrelationNet_Suva_et_al-Target
Caption: Supplementary Table S3
Genes (1330): A4GALT ABAT ABCA1 ABCA3 ABCC3 ABHD8 ABI3BP ABLIM3 ACAP3 ACSBG1 ACSL5 ACSM2A ACSS1 ACTA2 ACTC1 ACTN1 ACTN2 ADA ADA2 ADAM11 ADAMTS1 ADAMTS5 ADAMTS6 ADAMTS9 ADGRA1 ADGRB1 ADGRG1 ADGRG4 ADGRL3 ADGRV1 ADM ADRA1B ADRA1D ADRB2 ADTRP AFAP1 AFF3 AFP AHNAK AHNAK2 AIF1L AIG1 AJUBA AK5 AKR1B10 AKR1C1 ALDH1L2 ALDH5A1 ALG2 ALPK2 AMIGO2 ANGPT1 ANKRD20A1 ANPEP ANTXR2 ANXA2 ANXA5 AOPEP AOX1 APBA2 APCDD1L APOC2 APOD APOL3 APPL2 ARC ARHGAP10 ARHGAP18 ARHGAP23 ARHGAP24 ARHGAP42 ARHGDIG ARHGEF17 ARHGEF28 ARK2C ARL14 ARL4D ARMCX1 ARMCX2 ARPC1B ARSJ ASCL1 ASIC4 ASPN ASPNAT ASRGL1 ASS1 ASTN1 ATCAY ATF3 ATG4A ATOSB ATP10B ATP10D ATP1A2 ATP1A3 ATP1B2 ATP2B4 ATP8B1 ATXN1 AVPI1 AXL AZGP1 B3GALT4 B3GAT1 B3GNT9 B4GALNT3 B4GALNT4 BAALC BACE1 BAG3 BAIAP2L1 BASP1 BCAN BCAR3 BCAS1 BCHE BCL2L1 BCL7A BDH1 BDNF BEND6 BGN BHLHE40 BICC1 BMAL2 BMF BMP7 BMP8B BMPER BPGM BRME1 BRSK2 BST1 BTBD6 BTN3A3 C12orf75 C16orf89 C1R C1S C1orf115 C1orf198 C1orf21 C1orf226 C1orf94 C2CD4D C2orf72 C3orf70 C8orf48 CA14 CABP4 CACNA1H CACNG4 CADM4 CALCOCO2 CALD1 CALHM5 CAMK1 CAMKK1 CAMKV CAPG CASP1 CASP4 CASP5 CAST CAV1 CAV2 CAVIN1 CBX7 CCDC186 CCDC78 CCDC80 CCDC88C CCL2 CCL26 CCN1 CCN2 CCND2 CCNDBP1 CCPG1 CD109 CD151 CD24 CD274 CD2AP CD44 CD55 CD59 CDC42EP3 CDCA7 CDH11 CDH3 CDHR1 CDIP1 CDK15 CEBPA CEBPB CELF2 CELSR2 CELSR3 CEMIP CENPV CERCAM CERS1 CERS4 CFH CFHR1 CFL2 CH25H CHAC1 CHADL CHD7 CHDH CHRM1 CHRM2 CHST1 CHST11 CHST6 CHSY3 CIMIP2C CITED1 CITED2 CKB CKMT1A CLCF1 CLDN1 CLIC3 CLIP4 CLMB CLMP CLSTN2 CLSTN3 CLUL1 CMTM5 CMTM7 CMTM8 CNN1 CNN2 CNTFR COBL COL12A1 COL18A1 COL19A1 COL1A1 COL1A2 COL20A1 COL21A1 COL3A1 COL5A1 COL5A2 COL6A1 COL6A2 COL6A3 COL7A1 COL8A1 COL8A2 COL9A1 COL9A3 COLGALT2 COPZ2 CORO7 CPA4 CPE CPLX1 CPNE4 CPQ CPT1C CPVL CPXM1 CPZ CRABP2 CRIM1 CRIP1 CRISPLD1 CRLF1 CRYAB CSAG1 CSDC2 CSGALNACT1 CSPG5 CSRP1 CTF1 CTNND2 CTNS CTSB CTSD CTSL CTSV CTXN1 CX3CL1 CXCL12 CXCL8 CXCR5 CYB561 CYB5R2 CYBRD1 CYFIP2 CYGB CYLD CYRIB CYTH3 DAAM2 DAB2 DACT1 DAPK1 DBI DBNDD1 DCBLD2 DCN DCX DDR2 DDX60 DEPP1 DGAT2 DHODH DHRS13 DHX58 DIPK2B DIRAS1 DIXDC1 DKK1 DKK3 DLK1 DLL1 DLL3 DLX2 DMKN DNAH9 DNAJB4 DNAJB9 DNAJC15 DNASE1L1 DNM1 DOCK10 DOK5 DPF1 DPP6 DPYSL5 DSE DSP DUSP23 DYNLT3 ECM1 EDIL3 EDN1 EDNRA EEF1A2 EFEMP1 EFEMP2 EHD2 ELF4 ELK3 ELL2 ELMO1 ELOVL2 EMILIN3 EMP1 ENHO ENOSF1 EPAS1 EPG5 EPHA2 EPHA4 EPHA5 EPHB2 EPHB3 EPHX2 EPS8L2 ERMN ETV1 ETV4 ETV5 EVC2 EVI2A EXT1 EXTL1 EYA2 F12 F2R F2RL2 F3 F8 FABP5 FABP7 FAM114A1 FAM13C FAM167A FAM178B FAM180A FAM181B FAM20C FAM222A FAM241A FAP FAR2 FAS FAT1 FAT4 FBLL1 FBLN5 FBN1 FBN3 FBXO32 FBXO41 FBXO8 FBXW4 FCHO1 FDFT1 FGF14 FGF7 FGFBP3 FGL2 FHIT FHL1 FHL2 FIBCD1 FILIP1L FLNB FLNC FLRT2 FMN1 FMN2 FN1 FNDC10 FOLH1 FOS FOSB FOSL1 FOSL2 FOXC2 FOXD1 FOXJ1 FOXL1 FREM2 FRMD4A FRMD6 FSIP1 FST FSTL1 FURIN FUT9 FXYD1 FXYD5 FXYD6 FXYD7 FZD2 FZD3 FZD7 FZD8 G0S2 GAB2 GABARAPL1 GABRA5 GABRD GAD1 GADD45B GADD45G GALC GALNT10 GALNT5 GAREM2 GAS1 GAS6 GAS7 GASK1A GASK1B GBP1 GBP2 GBP3 GCK GCNT4 GCSH GDAP1L1 GDF6 GDPD5 GEM GFPT2 GJA1 GJB1 GLB1L2 GLCCI1 GLDC GLIPR1 GLIS1 GLMP GLRX GLS GLT8D2 GNG2 GNG4 GNG7 GOLM1 GPM6A GPM6B GPR155 GPR176 GPR68 GPRC5B GPRC5C GPX8 GREM1 GREM2 GRHL1 GRIK3 GRN GYG2 H1-10 HACD1 HAPLN4 HBA1 HBEGF HEBP2 HECW1 HECW2 HEG1 HEPH HERC3 HERC5 HERC6 HES6 HEY2 HFE HIC1 HIP1R HIVEP2 HIVEP3 HLA-B HLA-C HLA-E HMGCS1 HOMER1 HOXA10 HOXB2 HOXB3 HOXB4 HOXB6 HOXB7 HOXB9 HRCT1 HRH1 HRK HS3ST3B1 HS6ST2 HSD17B2 HSD3B7 HSPA1A HSPA2 HSPB6 HTATIP2 HTRA3 HYI ICA1 ID1 ID4 IER3 IFI27L2 IFI35 IFI44 IFITM1 IFITM10 IFITM2 IFITM3 IGFBP4 IGFBP5 IGFBP6 IGFBP7 IGIP IGSF11 IGSF3 IL11 IL15 IL15RA IL1R1 IL32 IL4R IL6 IL7R IMPA2 INAVA INHBA INPP1 INSIG2 INSM1 INSYN2B IQCK IRAK2 IRF1 IRF9 IRS1 ISY1-RAB43 ISYNA1 ITGA1 ITGA11 ITGA3 ITGA5 ITGB1 ITGB2 ITGB5 ITGBL1 ITIH6 ITPRIP ITPRIPL2 JHY JPH4 KBTBD11 KCNAB3 KCND2 KCNF1 KCNG1 KCNH2 KCNIP1 KCNIP2 KCNJ10 KCNN4 KCNQ2 KCTD11 KIF1A KIF21A KIF5C KIRREL1 KIRREL3 KITLG KLF10 KLF15 KLF5 KLF7 KLHDC8A KLHL23 KNOP1 KRT14 KRT16 KRT17 KRT18 KRT7 KRTAP1-5 LAMA1 LAMA4 LAMB3 LAMC3 LAMP2 LAMP5 LAPTM4B LATS2 LAYN LBH LDHA LDLRAD3 LGALS1 LGALS3 LGALS9 LGI2 LHFPL3 LHFPL4 LHX2 LIF LIFR LIMCH1 LIMS2 LINGO1 LKAAEAR1 LMCD1 LMO7 LMOD1 LMTK1 LOX LOXL1 LOXL2 LPL LPXN LRMDA LRP10 LRP4 LRP8 LRRC15 LRRC17 LRRC4 LRRK2 LRRTM2 LSAMP LTBP1 LTBP2 LUM LURAP1L LY96 LYPD6B LYSMD3 MACROD1 MAFK MAGEA12 MAGEC2 MAGED2 MAMDC2 MAN1A1 MAN1C1 MAN2B2 MANEAL MAP10 MAP1LC3A MAP2 MAP3K1 MAP3K7CL MAP6D1 MAPK4 MAPK7 MAPK8IP2 MARCHF4 MARCKSL1 MAST1 MBNL1 MBNL2 MBNL3 MCF2L MDFI MDGA1 MDGA2 ME1 ME3 MEAK7 MERTK MET METRN MEX3A MFAP2 MFAP4 MFAP5 MFRP MGARP MGAT4A MIA MICA MICAL2 MICB MKX MLC1 MLPH MME MMP1 MMP14 MMP15 MMP2 MMP24 MN1 MNX1 MOCS1 MOSPD2 MOXD1 MPP4 MPP7 MR1 MRC2 MSC MSRB3 MT1E MT3 MTMR11 MTSS1 MVP MXRA5 MXRA7 MXRA8 MYADM MYBL1 MYBL2 MYD88 MYH11 MYH14 MYH9 MYL12A MYL9 MYLK MYO1C MYO1D MYO1E MYOF MYRF MYT1 NABP1 NALF1 NALF2 NAT1 NAV3 NBR1 NCALD NCAN NCEH1 NDP NDRG2 NDUFV3 NECAB2 NEGR1 NEK7 NEXN NGF NGFR NHSL3 NIBAN1 NIBAN2 NINJ2 NKAIN1 NKAIN4 NLGN3 NLGN4X NNMT NOL12 NOP56 NOTCH1 NOVA1 NPAS3 NPC2 NPPC NPR2 NPR3 NPW NR0B1 NR4A1 NR4A2 NRARP NREP NRGN NRP1 NT5E NT5M NTF3 NTN1 NTN4 NTNG1 NTRK2 NUAK1 NUP210 NUPR1 NXPH4 OCIAD2 ODAD2 OGDHL OLFML2B OLFML3 OLIG1 OLIG2 OPTN ORC1 ORC4 OSR1 OSR2 OXCT2 OXTR P2RX5 P2RX7 P3H2 P4HA2 P4HA3 PAFAH1B3 PAK1 PALD1 PALLD PALM2AKAP2 PAM PAMR1 PAQR6 PAQR9 PARP10 PARP14 PARVA PCDH17 PCDH18 PCDH7 PCDHGC3 PCED1B PCOLCE PCOLCE2 PCSK2 PDCD1LG2 PDE1C PDE3A PDE3B PDE4B PDE5A PDGFD PDGFRB PDLIM3 PEG10 PEG3 PELI1 PERP PGM5 PGRMC2 PHAF1 PHEX PHF11 PHF21B PHLDB2 PHOSPHO2-KLHL23 PHYHIPL PICK1 PID1 PIF1 PIGB PINK1 PLAAT1 PLAAT4 PLAC8 PLAC8L1 PLAGL1 PLAU PLAUR PLD6 PLEC PLEKHB1 PLEKHG4 PLEKHH2 PLIN2 PLLP PLP1 PLP2 PLPP4 PLPPR2 PLPPR5 PLS3 PLSCR4 PLXDC2 PLXNB3 PMEPA1 PMP2 PODN PODXL2 POFUT4 POLD4 POLR2B POSTN POU3F2 POU3F3 PPP1R13L PPP1R14C PPP1R18 PPP1R3C PPP2R2B PPP2R3A PRDM8 PREX1 PRNP PROCR PRR16 PRR22 PRRX2 PRSS23 PRXL2A PSD PTGER4 PTGR1 PTHLH PTN PTP4A3 PTPRE PTPRM PTPRN PTPRR PTPRZ1 PTTG1IP PTX3 PXDN PXK QPRT RAB11FIP5 RAB23 RAB27B RAB33A RAB43 RAC3 RAMP2 RANBP3L RAP1GAP RAPGEF4 RASA1 RASA4 RASD2 RASGRP3 RASL10B RBM38 RBM47 RBM7 RBP1 RBP4 RCAN2 RCN3 RCOR2 RDH10 RETREG1 RFTN1 RFX4 RGS2 RGS4 RGS5 RHPN1 RIMS1 RIMS4 RIPPLY2 RLBP1 RNASE4 RNF135 RNF144A RNF149 RNF157 RNFT2 RNLS RPRML RRAS RRAS2 RSPO3 RSU1 RTKN RTN4R RTN4RL1 RTN4RL2 RUBCNL RUNDC3A S100A10 S100A11 S100A13 S100A16 S100A2 S100A3 S100A6 S100B S1PR2 SALL2 SAMD10 SAMD9 SAMD9L SAPCD1 SAPCD2 SBK1 SCARB1 SCG2 SCG3 SCG5 SCN1A SCN3B SCRG1 SCX SDC4 SEC11C SEC24D SELENOM SEMA3B SEMA3C SEMA6A SEMA6D SEPTIN3 SEPTIN4 SERP2 SERPINB1 SERPINB2 SERPINB6 SERPINB7 SERPINE1 SERPINE2 SERPINH1 SERTAD1 SERTAD4 SFMBT2 SFXN3 SGCZ SGK1 SGMS2 SH2B3 SH2D4A SH3BGRL3 SH3BP5 SH3RF2 SH3RF3 SHC1 SHC2 SHC3 SHC4 SHROOM1 SHROOM3 SHROOM4 SIGLEC15 SINHCAF SIX2 SKIL SLAIN1 SLC10A3 SLC14A1 SLC16A3 SLC16A4 SLC1A1 SLC1A3 SLC22A15 SLC22A4 SLC24A3 SLC25A13 SLC29A2 SLC2A10 SLC30A4 SLC35F1 SLC35G2 SLC38A2 SLC38A3 SLC39A13 SLC39A4 SLC43A2 SLC46A3 SLC47A1 SLC5A12 SLC6A11 SLC7A11 SLC8B1 SLC9A7 SLC9A9 SLCO3A1 SLCO4A1 SLFN5 SLIT3 SLITRK1 SLITRK6 SMAD6 SMAD7 SMAGP SMIM14 SMIM45 SMPD1 SMPDL3A SNAI2 SNAP25 SNED1 SNPH SNX10 SNX9 SOCS5 SORBS2 SORCS2 SORL1 SOX1 SOX10 SOX2 SOX21 SOX3 SOX5 SOX6 SOX8 SP100 SPARC SPATA20 SPDL1 SPOCD1 SPP1 SPRY1 SPSB1 SPSB4 SPTBN1 SPTBN2 SQLE SQOR SQSTM1 SRGN SRPX2 SSC5D SSH1 SSH3 ST3GAL6 ST6GALNAC2 ST6GALNAC5 STAC2 STAMBPL1 STAT5A STC2 STING1 STK17B STK32B STK38L STX1A SULF1 SUN3 SUSD5 SVEP1 SVIL SYNDIG1 SYNE3 SYP SYT1 SYTL2 SZT2 TAFA5 TAGLN TAMALIN TAX1BP3 TBC1D2 TBC1D2B TBCEL TBX21 TBX3 TCEAL3 TCEAL5 TCEAL6 TCFL5 TCIRG1 TDO2 TENM2 TENM4 TENT5A TERT TEX15 TFPI TGFB2 TGFBI TGFBR2 TGM2 THAP6 THBD THBS1 THBS2 THSD4 TICAM2 TIFA TIMP1 TIMP4 TLR3 TLR4 TM7SF2 TMBIM1 TMC6 TMED7-TICAM2 TMEFF2 TMEM106A TMEM121 TMEM121B TMEM145 TMEM154 TMEM158 TMEM170B TMEM171 TMEM184A TMEM198 TMEM229B TMEM255B TMEM278 TMEM35B TMPRSS5 TMSB10 TMSB4X TMSB4Y TMTC2 TNFAIP2 TNFRSF12A TNFRSF19 TNFSF12 TNFSF4 TNK1 TNS1 TNS3 TOLLIP TOP1MT TOR4A TOX3 TP53INP2 TPBG TPD52 TPD52L1 TPM1 TPM2 TPM4 TRAF4 TRAM2 TRANK1 TRAP1 TREX2 TRIL TRIM21 TRIM22 TRIM34 TRIM38 TRIM6-TRIM34 TRIM68 TRIP6 TRPC4 TSHZ3 TSPAN12 TSPAN13 TSPAN33 TSPAN4 TSPAN5 TSPAN7 TTC39C TTC7A TTYH1 TTYH2 TUBB2B TWIST1 TYMS UBA7 UBB UBE2H UCP2 UGCG UGT8 ULBP2 ULK2 UNC13A UNC5B UNC80 USP53 VASN VASP VAT1 VAV3 VCAM1 VCL VDR VEGFC VGF VGLL3 VIM VPS50 VSTM2B VWA1 VXN WBP1L WDR1 WDR5B WDR86 WIPI1 WNK2 WNT5A WNT5B WSCD1 YPEL5 ZBTB38 ZDHHC22 ZNF276 ZNF503

Column: 41598_2018_26081_MOESM4_ESM.xlsx-CorrelationNet_Schulte_et_al-Source
Caption: Supplementary Table S3
Genes (643): ABCA3 ABLIM3 ACSBG1 ADAP2 ADCYAP1R1 ADGRA1 ADGRB2 ADGRB3 ADGRG1 ADGRL3 ADORA2B ADORA3 AEBP1 AGT AIF1 AIF1L AKR1C1 AKR1C3 ALDH5A1 ALPK2 AMER2 AMIGO2 ANK2 ANLN AOPEP AOX1 APBA2 APCDD1 APOBEC3B APOC1 APOD APOE AQP1 AQP4 ARC ARHGAP11A ARHGAP18 ARNT2 ASCL1 ASPNAT ASRGL1 ASTN1 ATCAY ATP1A2 ATP1B2 ATP6V0E2 ATP6V1G2 ATP8B1 AXL B3GAT1 BAALC BAG2 BBOX1 BCAN BCAR3 BDKRB1 BDNF BEX2 BICC1 BMP7 BMPR1B BNC2 BRINP3 BTG2 C11orf96 C12orf75 C1QA C1QB C1QC C1orf226 C1orf54 C2orf72 C2orf80 C3AR1 C3orf70 CA2 CADM2 CAV1 CCDC184 CCN1 CCN2 CCND2 CCPG1 CD109 CD14 CD163 CD200 CD55 CD70 CD93 CDC42EP3 CDC6 CDH10 CDH5 CEBPA CELF2 CELSR2 CENPW CEP55 CHD7 CHI3L2 CHL1 CHST11 CITED1 CKB CLDN5 CLEC5A CLIP2 CLMP CMKLR2 CNGA3 CNN2 COBL COL12A1 COL1A1 COL1A2 COL5A1 COL6A2 COL6A3 COL8A1 COLGALT2 CORO2B CPA4 CPE CPLX1 CPNE4 CPNE5 CPS1 CPVL CPXM1 CRB1 CRISPLD1 CRMP1 CRYAB CRYL1 CSPG5 CST3 CTNNA2 CTNND2 CX3CL1 CX3CR1 CXCL16 CXCR4 CXXC4 CYFIP2 CYP1B1 DCBLD1 DCHS1 DCLK1 DCX DDX25 DENND2A DEPDC1 DEPDC7 DIPK1C DKK1 DLL1 DNALI1 DOK5 DPP6 DPYSL5 DRAXIN DSCAM DTNA ECM1 EDIL3 EDN1 EDNRB EFS ELAVL3 ELF4 ELL2 ELOVL2 ENHO EOGT EPCIP EPHA2 EVA1A EYA2 F13A1 FABP7 FAM107A FAM131B FAM149A FAM181B FAM228B FAP FAT3 FAT4 FBN1 FCER1G FCGBP FCGRT FEZ1 FGF1 FGFBP3 FGL2 FHL2 FIBIN FLNB FNDC4 FOS FOSL1 FREM2 FXYD5 FXYD6 FZD3 GAB2 GAL3ST4 GALNT15 GALR1 GAP43 GAREM2 GAS1 GAS7 GATA3 GFAP GIMAP4 GLDC GLIPR1 GLT8D2 GNAZ GNG4 GPM6A GPM6B GPR155 GPR176 GPR19 GPR34 GPR37L1 GPRASP1 GPRC5A GPRC5B GPX8 GRIA2 GRIA3 GRIK1 GULP1 H2BC21 HCLS1 HES5 HES6 HEY1 HEY2 HLA-DRA HMMR HOPX HOXB7 HOXC6 HS3ST3A1 ID4 IGDCC4 IGFBP2 IGFBP6 IGFBPL1 IGSF11 IL13RA1 IL15 IL17D IL1R1 IL33 IL6 IL7R INHBA INSM1 INSYN1 IRS1 IRX3 ITGA3 ITGA4 ITGA5 ITGA7 ITM2A JAM2 KBTBD11 KCNA2 KCND2 KCND3 KCNH2 KCNIP1 KCNJ10 KCNJ16 KCNN2 KCNN4 KCNQ2 KCNS3 KDELR3 KIF1A KIF20A KIF5C KLF15 KLF5 KLHDC8A KLHDC9 KRT18 KRT8 KRT80 KRT81 KYNU L1CAM LACTB LAMP5 LAPTM5 LGI1 LHFPL3 LHFPL4 LHX2 LINGO1 LIX1 LMF1 LMO1 LMO2 LOC728392 LOX LOXL1 LOXL2 LPL LRATD1 LRIG3 LRP1B LRP4 LRRC3B LRRC4 LRRC4B LRRN1 LRRN3 LRRTM2 LSAMP LTF LUM LURAP1L LY86 MAGEA1 MAGEA12 MAGEA6 MAN1A1 MAN1C1 MAP2 MAP6 MAPT MARK1 MASTL MEGF6 MEOX2 MET MFAP2 MICA MICAL2 MICB MLC1 MLPH MME MMP1 MMP3 MOB3B MPPED2 MS4A7 MSC MSRB3 MT1M MT3 MTFR2 MTTP MVP MYBPC1 MYH9 MYOF NABP1 NACAD NAT1 NCALD NCAM1 NCAN NCEH1 NDRG2 NDRG4 NECTIN3 NEIL3 NELL2 NES NEUROD1 NEXN NFIA NGF NIM1K NKAIN3 NKAIN4 NLGN1 NLGN4X NMB NME5 NOL4 NOVA1 NPAS3 NPDC1 NQO1 NR2E1 NRCAM NRXN1 NRXN2 NSG1 NT5DC1 NTN4 NTRK2 NXPH1 OLFM1 OLIG1 OLIG2 P2RY12 PALD1 PALM PAPSS2 PAQR6 PAWR PCDH17 PCDH19 PCDH8 PCDH9 PCSK1N PDE1C PDE4B PDE8B PDLIM1 PDPN PDZD4 PDZRN4 PEG3 PERP PGCKA1 PHACTR2 PHACTR3 PHLDA2 PHYHIPL PIPOX PITX2 PLAC8 PLAU PLAUR PLCB4 PLK1 PLK2 PLLP PLP1 PLP2 PLPP4 PLPPR5 PLS1 PLTP PMAIP1 PMP2 PNMA8A POPDC3 POU3F2 POU3F3 PPFIBP2 PPP1R13L PREX1 PROCR PROM1 PROX1 PRR16 PRSS23 PRXL2A PSD2 PTGDS PTGFR PTPRD PTPRZ1 RAB27A RAB39B RAMP2 RAPGEF4 RASD1 RASGRP1 RASSF2 RBM24 REEP1 RFTN2 RFX4 RGMA RGS1 RHOJ RHOU RIPK4 RIT2 RNASE6 RND2 RNF180 ROBO2 RPE65 RPH3A RPRML RRAGD RRAS2 RTN1 RUBCNL RYR3 S100A2 S100B SALL2 SALL3 SAMD11 SASS6 SBK1 SCG3 SCRG1 SCUBE2 SDC1 SEMA3C SEMA5B SEMA6A SEMA6D SEPTIN3 SERPINA3 SERPINB2 SERPINB7 SERPING1 SEZ6L SGMS2 SHC2 SHC3 SHCBP1 SHD SIGLEC15 SKA1 SLA SLAIN1 SLC12A8 SLC15A2 SLC16A14 SLC16A7 SLC16A9 SLC1A2 SLC1A3 SLC22A17 SLC24A3 SLC25A18 SLC25A43 SLC35F1 SLC40A1 SLC4A4 SLC6A1 SLFN5 SLIT1 SLIT2 SLITRK3 SMAD3 SMAD7 SMAGP SMTN SNAI2 SNTG1 SORCS3 SORL1 SOX11 SOX2 SOX6 SOX8 SPANXB1 SPARCL1 SPATA6 SPHK1 SPON1 SPRY1 SPRY4 SRD5A1 SRSF12 ST3GAL5 STC2 STEAP1 STK26 STMN3 STMN4 STXBP5 SVIL SYBU SYNC SYT11 SYT17 TAFA5 TAGLN3 TBX3 TCEAL2 TCF19 TENM3 TFAP2C TGFBI THBS1 THBS4 THSD7A TIGD7 TIMP4 TK1 TLE2 TM7SF2 TMEM145 TMEM170B TMEM176A TMEM178A TMEM178B TMEM200A TMEM255A TMEM35A TMOD1 TMT1B TNFAIP8 TNFSF13B TNNT1 TOX2 TOX3 TPBG TRAM2 TREM2 TRIL TRIM9 TSPAN11 TSPAN7 TTF2 TTYH1 TTYH2 TUBB2B TWIST1 TWIST2 TYROBP UBE2QL1 ULBP2 VANGL1 VANGL2 VEGFC VGF VSIG4 VXN WASF3 WNT5A XKR4 ZBTB16 ZFP3 ZNF334 ZNF423 ZNF610 ZNF704 ZNF711 ZNF853

Column: 41598_2018_26081_MOESM4_ESM.xlsx-CorrelationNet_Schulte_et_al-Target
Caption: Supplementary Table S3
Genes (631): A2M ABAT ABCA3 ABLIM3 ACSBG1 ADAP2 ADCYAP1R1 ADGRA1 ADGRB2 ADGRB3 ADGRG1 ADGRL3 ADORA2B ADORA3 AEBP1 AGT AIF1 AIF1L AKR1B10 AKR1C1 ALDH1A3 ALDH5A1 ALPK2 AMER2 AMIGO2 ANK2 ANLN ANXA3 AOPEP AOX1 APBA2 APCDD1 APOBEC3B APOC1 APOD APOE AQP1 AQP4 ARC ARHGAP11A ARHGAP18 ARNT2 ASCL1 ASPNAT ASRGL1 ASTN1 ATCAY ATP1A2 ATP1B2 ATP6V0E2 ATP6V1G2 ATP8B1 AXL B3GAT1 BAALC BAG2 BBOX1 BCAN BCAR3 BDKRB1 BDNF BEX2 BICC1 BMP7 BMPR1B BNC2 BRINP3 BTG2 C11orf96 C12orf75 C1QA C1QB C1QC C1orf226 C1orf54 C2orf72 C2orf80 C3AR1 C3orf70 C5orf46 CA2 CADM2 CAV1 CCDC184 CCN1 CCN2 CCND2 CCPG1 CD109 CD14 CD163 CD200 CD55 CD70 CD93 CDC42EP3 CDC6 CDH10 CDH5 CEBPA CELF2 CELSR2 CENPW CEP55 CHD7 CHI3L2 CHL1 CHST11 CITED1 CKB CLDN5 CLEC5A CLIP2 CLMP CMKLR2 CNGA3 CNN2 CNR1 COBL COL12A1 COL1A1 COL1A2 COL5A1 COL6A2 COL6A3 COL8A1 COL9A3 COLEC12 COLGALT2 CORO2B CPA4 CPE CPLX1 CPNE4 CPNE5 CPS1 CPVL CPXM1 CRB1 CRISPLD1 CRMP1 CRYAB CRYL1 CSPG5 CST3 CTNNA2 CTNND2 CX3CL1 CX3CR1 CXCL16 CXCR4 CXXC4 CYFIP2 CYP1B1 DCBLD1 DCHS1 DCLK1 DCX DDX25 DENND2A DEPDC1 DEPDC7 DIPK1C DKK1 DLL1 DNALI1 DOK5 DPP6 DPYSL5 DRAXIN DSCAM DTNA ECM1 EDIL3 EDN1 EDNRB EFS ELAVL3 ELF4 ELL2 ELOVL2 ENHO EOGT EPCIP EPHA2 EVA1A EYA2 F13A1 FABP7 FAM107A FAM131B FAM149A FAM181B FAM228B FAP FAT3 FAT4 FBN1 FCER1G FCGBP FCGRT FEZ1 FGF1 FGF13 FGFBP3 FGL2 FHL2 FIBIN FLNB FLRT3 FNDC4 FOS FOSL1 FREM2 FXYD5 FXYD6 FZD3 FZD6 GAB2 GAL3ST4 GALNT15 GALR1 GAP43 GAREM2 GAS1 GAS2 GAS7 GATA3 GFAP GIMAP4 GLDC GLIPR1 GLT8D2 GNAZ GNG4 GPM6A GPM6B GPR155 GPR176 GPR19 GPR34 GPR37L1 GPRASP1 GPRC5A GPRC5B GPX8 GRIA2 GRIA3 GRIK1 GULP1 H2BC21 HCLS1 HES5 HES6 HEY1 HEY2 HLA-DRA HMMR HOPX HOXB2 HOXB7 HOXC6 HS3ST3A1 ID4 IGDCC4 IGFBP2 IGFBP6 IGFBPL1 IGSF11 IL13RA1 IL15 IL17D IL1R1 IL33 IL6 IL7R INHBA INSM1 INSYN1 IRS1 IRX3 ITGA3 ITGA4 ITGA5 ITGA7 ITM2A JAM2 KBTBD11 KCNA2 KCND2 KCND3 KCNH2 KCNIP1 KCNJ10 KCNJ16 KCNN2 KCNN4 KCNQ2 KCNS3 KDELR3 KIF1A KIF20A KIF5C KLF15 KLF5 KLHDC8A KLHDC9 KRT18 KRT8 KRT80 KRT81 KRTAP1-5 KYNU LACTB LAMB3 LAMP5 LAPTM5 LGI1 LHFPL3 LHFPL4 LHX2 LINGO1 LIX1 LMF1 LMO1 LMO2 LOC728392 LOX LOXL1 LOXL2 LPL LRATD1 LRIG3 LRP1B LRP4 LRRC3B LRRC4 LRRC4B LRRN1 LRRN3 LRRTM2 LSAMP LTF LUM LURAP1L LY86 MAGEA1 MAGEA12 MAGEA6 MAN1A1 MAN1C1 MAP2 MAP6 MAPT MARK1 MASTL MEGF6 MEOX2 MET MICA MICAL2 MICB MLC1 MLPH MME MMP1 MMP3 MOB3B MPPED2 MS4A7 MSC MSRB3 MT1M MT3 MTFR2 MTTP MVP MYBPC1 MYH9 MYOF NABP1 NACAD NAT1 NCALD NCAM1 NCAN NCEH1 NDRG2 NDRG4 NECTIN3 NEIL3 NELL2 NES NEUROD1 NEXN NFIA NGF NIM1K NKAIN3 NKAIN4 NLGN1 NLGN4X NMB NME5 NOL4 NOVA1 NPAS3 NPDC1 NQO1 NR2E1 NRCAM NRXN1 NRXN2 NSG1 NT5DC1 NTN4 NTRK2 NXPH1 OLFM1 OLIG1 OLIG2 P2RY12 PALD1 PALM PAQR6 PAWR PCDH17 PCDH19 PCDH8 PCDH9 PCSK1N PDE4B PDE8B PDLIM1 PDPN PDZD4 PDZRN4 PEG3 PERP PGCKA1 PHACTR2 PHACTR3 PHLDA2 PHYHIPL PIPOX PLAU PLAUR PLCB4 PLK1 PLK2 PLLP PLP1 PLP2 PLPP4 PLPPR5 PLS1 PLTP PMAIP1 PMP2 PNMA8A POPDC3 POU3F2 POU3F3 PPFIBP2 PREX1 PROCR PROM1 PROX1 PRR16 PRSS23 PRXL2A PSD2 PTGDS PTGFR PTPRD PTPRR PTPRZ1 RAB27A RAB39B RAMP2 RAPGEF4 RASD1 RASGRP1 RASSF2 RBM24 REEP1 RFTN2 RFX4 RGMA RGS1 RHOJ RHOU RIT2 RNASE6 RND2 RNF180 ROBO2 RPE65 RPH3A RPRML RRAGD RRAS2 RUBCNL RYR3 S100A2 S100B SALL2 SALL3 SAMD11 SASS6 SBK1 SCG3 SCRG1 SCUBE2 SDC1 SEMA3C SEMA5B SEMA6A SEMA6D SEPTIN3 SERPINA3 SERPING1 SEZ6L SGMS2 SHC2 SHC3 SHCBP1 SHD SKA1 SLA SLAIN1 SLC12A8 SLC15A2 SLC16A7 SLC16A9 SLC1A2 SLC1A3 SLC22A17 SLC24A3 SLC25A18 SLC25A43 SLC35F1 SLC40A1 SLC4A4 SLC6A1 SLFN5 SLIT1 SLITRK3 SMAD3 SMAD7 SMAGP SMTN SNAI2 SNTG1 SORL1 SOX11 SOX2 SOX6 SOX8 SPARCL1 SPATA6 SPHK1 SPON1 SPRY1 SPRY4 SRD5A1 SRSF12 ST3GAL5 STC2 STEAP1 STMN3 STMN4 STXBP5 SVIL SYBU SYNC SYT11 SYT17 TAFA5 TAGLN3 TBX3 TCEAL2 TCF19 TENM3 TENT5C TFAP2C TGFBI THBS1 THBS4 THSD7A TIGD7 TK1 TLE2 TM7SF2 TMEM145 TMEM170B TMEM176A TMEM178A TMEM178B TMEM200A TMEM255A TMOD1 TMT1B TNFAIP8 TNFSF13B TOX2 TPBG TRAM2 TREM2 TRIL TRIM9 TSPAN11 TSPAN7 TTF2 TTYH1 TTYH2 TUBB2B TWIST1 TYROBP ULBP2 VANGL1 VANGL2 VEGFC VSIG4 VXN WASF3 WNT5A ZFP3 ZNF334 ZNF704 ZNF711

Column: 41598_2018_26081_MOESM12_ESM.xlsx-mirna-enrichment_TargetScan-hsa-miR-29a-3p_hsa-miR-29b-3p_hsa-miR-29c-3p
Caption: Supplementary Table S11
Genes (42): ARK2C ATXN1 BCL7A CELF2 CERS1 CRISPLD1 DIRAS1 DIXDC1 ENHO EPHB3 ETV4 FBN1 FCHO1 FOS FREM2 GAB2 GAS7 GNG2 HEY2 HMGCS1 HRK KCNIP2 LDLRAD3 LPL MANEAL MAP6D1 MMP24 MOSPD2 MYBL2 NKAIN1 NLGN3 P2RX5 PAQR6 PLP1 SHROOM4 SLC43A2 SOX6 SPSB4 TBCEL TMEM229B TRAF4 TUBB2B

Column: 41598_2018_26081_MOESM12_ESM.xlsx-mirna-enrichment_TargetScan-hsa-miR-218-5p
Caption: Supplementary Table S11
Genes (35): ACTN1 ADGRL3 AIF1L ARK2C ASPNAT ATXN1 B3GAT1 C3orf70 CCN2 DBNDD1 DIRAS1 FUT9 GAB2 GNG4 GPRC5B GRIK3 HOXA10 LAMP2 LIFR MBNL1 MDGA2 NCAN POU3F2 POU3F3 RAP1GAP RAPGEF4 SEMA6A SFMBT2 SLAIN1 SLC35F1 SOX5 SOX6 TPD52 TTC39C VXN

Column: 41598_2018_26081_MOESM12_ESM.xlsx-mirna-enrichment_TargetScan-hsa-miR-139-5p
Caption: Supplementary Table S11
Genes (16): ADGRG1 CKB FOS LSAMP MAP2 MBNL1 MDGA2 MEX3A MGAT4A MYLK NDRG2 NOTCH1 SHROOM4 SOX1 SOX5 TPD52

Column: 41598_2018_26081_MOESM12_ESM.xlsx-mirna-enrichment_TargetScan-hsa-miR-103a-3p_hsa-miR-107
Caption: Supplementary Table S11
Genes (25): ASPNAT ATXN1 CAMKK1 CAMKV CELF2 EDIL3 IGSF3 KIF21A MBNL1 MBNL3 MMP24 NOVA1 NUAK1 PDE3B POU3F2 POU3F3 RNF157 SEMA6A SINHCAF SOX6 SPSB4 TERT TIMP4 TPD52 UNC80

Column: 41598_2018_26081_MOESM12_ESM.xlsx-mirna-enrichment_TargetScan-hsa-miR-144-3p
Caption: Supplementary Table S11
Genes (31): ATXN1 BRSK2 CDC42EP3 CELF2 CITED2 CRISPLD1 ETV1 FBN1 FOS FOSB GPM6B GRIK3 HEY2 HOXA10 LIFR LRRTM2 LSAMP MBNL1 MBNL3 MGAT4A MMP15 NOVA1 PDE3B SEMA6A SINHCAF SLC1A1 SOX1 SOX6 TCFL5 TPD52 UNC80

Column: 41598_2018_26081_MOESM12_ESM.xlsx-mirna-enrichment_TargetScan-hsa-miR-499a-5p
Caption: Supplementary Table S11
Genes (15): CDCA7 FUT9 LMCD1 LRP8 MYLK NOVA1 NRARP PDE3B SCRG1 SINHCAF SLC35F1 SORL1 SOX5 SOX6 ST3GAL6

Column: 41598_2018_26081_MOESM12_ESM.xlsx-mirna-enrichment_TargetScan-hsa-miR-324-5p
Caption: Supplementary Table S11
Genes (7): GRIK3 LGI2 NCAN SLC43A2 SLCO3A1 SOX1 TMEM229B

Column: 41598_2018_26081_MOESM12_ESM.xlsx-mirna-enrichment_TargetScan-hsa-miR-212-5p
Caption: Supplementary Table S11
Genes (15): FLNB GNG2 GPM6B GRIK3 HRK IGSF11 LSAMP MMP24 RHPN1 SHROOM4 SPTBN2 TERT TPD52 VWA1 WNK2

Column: 41598_2018_26081_MOESM12_ESM.xlsx-mirna-enrichment_TargetScan-hsa-miR-24-3p
Caption: Supplementary Table S11
Genes (23): ARK2C BMP8B CELF2 CNN2 FGFBP3 FREM2 GAB2 GAS7 GPR155 GRIK3 HRK IL1R1 MARCKSL1 MBNL3 MEX3A MGAT4A MYLK SBK1 SCARB1 SEMA6A UCP2 VXN WNK2

Column: 41598_2018_26081_MOESM12_ESM.xlsx-mirna-enrichment_TargetScan-hsa-miR-346
Caption: Supplementary Table S11
Genes (8): ARK2C C2orf72 CITED2 HRK MBNL1 NALF2 NRARP TRAF4

Column: 41598_2018_26081_MOESM12_ESM.xlsx-mirna-enrichment_TargetScan-hsa-miR-1271-5p_hsa-miR-96-5p
Caption: Supplementary Table S11
Genes (33): ABAT ADGRL3 ARHGAP24 ASPNAT ATXN1 C1orf198 C2orf72 CCDC88C CELF2 COBL CRISPLD1 FUT9 GPM6B GPRC5B IGSF11 IGSF3 MBNL1 MTSS1 NOVA1 NUAK1 PHF21B RAPGEF4 SCARB1 SEMA6A SINHCAF SLC1A1 SLC43A2 SLCO3A1 SOX5 SOX6 TMEM170B TPD52 WNK2

Column: 41598_2018_26081_MOESM12_ESM.xlsx-mirna-enrichment_TargetScan-hsa-miR-219a-1-3p
Caption: Supplementary Table S11
Genes (7): ARK2C GPM6B ITGA1 LAMA1 MBNL1 MDGA2 TPD52

Column: 41598_2018_26081_MOESM12_ESM.xlsx-mirna-enrichment_TargetScan-hsa-miR-370-5p
Caption: Supplementary Table S11
Genes (11): CELF2 CITED2 DIRAS1 FLNB GPR155 LSAMP NOVA1 PDE3B SLCO3A1 TPD52 TTC39C

Column: 41598_2018_26081_MOESM12_ESM.xlsx-mirna-enrichment_TargetScan-hsa-miR-339-5p
Caption: Supplementary Table S11
Genes (8): ELOVL2 LDLRAD3 MMP15 MMP24 NOVA1 SPTBN2 TMEM170B ZDHHC22

Column: 41598_2018_26081_MOESM12_ESM.xlsx-mirna-enrichment_TargetScan-hsa-miR-455-3p_1
Caption: Supplementary Table S11
Genes (13): CERS4 ETV1 FLNB FOSB GRIK3 PDE3B POU3F3 SEMA6A SLC1A3 SLC35F1 SOX6 TERT TRAF4

Column: 41598_2018_26081_MOESM12_ESM.xlsx-mirna-enrichment_TargetScan-hsa-miR-143-3p_hsa-miR-4770_hsa-miR-6088
Caption: Supplementary Table S11
Genes (15): CCN2 GOLM1 HRK LIFR MYBL2 NOVA1 PDE3B SINHCAF SLC35F1 SLC38A2 SLC5A12 SOX5 SOX6 TERT VWA1
